Paper: PMC12376619
Source: Rummagene, which extracts columns of genes from supplementary tables. Genes are given as human symbols even where the study used another organism, and not in the table's order.

Column: ADVS-12-e03258-s001.xlsx-13-Unnamed_12
Genes (44): DNAH5, HPSE2, HSF5, HPSE, TENM2, VGLL4, SOD3, NRXN1, DISC1, KHDRBS2, CTNNA3, OPCML, PCDH7, CRB1, PRIM2, PTPRD, RFX3, RXFP1, FOXN3, MALRD1, FGF10, CTNNB1, NR2C2, RBFOX1, NBAS, DPP6, PLCB1, SYT1, DCDC2C, ADAMTS17, UPP2, ZNF532, MOXD1, FSTL5, ASTN2, DUSP11, SPON1, FARS2, RAD51B, GNPAT, ANO3, SSH2, CAMK2D, CCSER1
